Paper: PMC8688881
Source: Rummagene, which extracts columns of genes from supplementary tables. Genes are given as human symbols even where the study used another organism, and not in the table's order.

Column: mmc1.xlsx-Table_1-Unnamed_10
Caption: XJIDI_JID-2021-0030r2-Table-S1
Genes (33): ARID1A CCR4 ARID5B SMARCA4 SETD2 DNMT3A CSNK1A1 MAPK1 CREBBP ARID2 ARID1B IRF4 ITPR1 NOTCH1 EGR1 KMT2D TET3 SETDB1 JAK1 EOMES NCOR1 TNFAIP3 KMT2A TRRAP STAT3 SETD4 PRKCQ TNFRSF1B NCOR2 EP300 KMT2C SETD5 STAT5B
